Paper: PMC6859669
Source: Rummagene, which extracts columns of genes from supplementary tables. Genes are given as human symbols even where the study used another organism, and not in the table's order.

Column: AJA-21-544.nxml--Gene_name
Caption: **5**  Differentially expressed proteins and their abundance in bilateral varicocele group compared with unilateral varicocele groupAbundORM1ORM2AGTGLG1APODPATE1GGT1LDHBANPEPCPEFN1SERPINA1ECM1NUCB2SEMG1SEMG2
Genes (16): AGT, ANPEP, APOD, CPE, ECM1, FN1, GGT1, GLG1, LDHB, NUCB2, ORM1, ORM2, PATE1, SEMG1, SEMG2, SERPINA1
